Paper: PMC7244173
Source: Rummagene, which extracts columns of genes from supplementary tables. Genes are given as human symbols even where the study used another organism, and not in the table's order.

Column: pone.0233702.s004.xlsx-Overlapped_genes_in_HBV-symbols; pone.0233702.s004.xlsx-Overlapped_genes_in_HCV-symbols; pone.0233702.s004.xlsx-Overlapped_genes_in_NAFLD-symbols
Caption: a similar trend of expression change in activated HSCs as well (Fig 5B and **S4 File**)  Overlapping gene expression changes between HSC activation and HBV-, HCV-, and NAFLD-associated liver fibrosis.(XLSX)  Click here for additional data file
Genes (164): PAIP2B, SCRN1, COL4A1, THSD7A, MRC2, ADGRA2, BMPR1A, GPC3, PDGFA, FMO2, SOX9, SERPINH1, GSTP1, HSPA2, DKK3, BICC1, ITGBL1, ADCY7, CCR2, MXRA8, KLF5, THBS2, EMP1, RACGAP1, GATA6, LBH, SESN1, ITIH5, NPR3, MAP2K1, SOX4, PBX1, PDZRN3, ITGB5, IER5, SCPEP1, ROBO1, EPHA3, PPP1CB, RCAN2, PTN, PMEPA1, PDGFRA, TGFB2, CPE, CAPN5, IGFBP6, TWSG1, TUBB6, PLAGL1, TIMP1, OLFML3, C7, SERPINE2, OSMR, MPZL2, COL1A2, FBLN5, LOX, PTPN13, VGLL3, HEPH, LDHB, ARL6IP5, FBN1, LUM, PGM1, FZD7, COL5A2, RXRA, COL3A1, PLXDC2, LOXL1, GPRC5B, SPP1, RAP2B, COL5A1, TPM1, CLEC11A, PLAT, MYH10, PALLD, S100A6, DUSP10, RHEB, MMP2, RASL11B, CDKN2C, IL17RC, POLD2, PCOLCE2, FSTL1, CDH11, MITF, CKAP2, GPX7, CAP2, SVEP1, ASB13, ADAMTS2, LRRC17, DPT, ENAH, HOMER1, COL4A4, ITM2A, FHL2, FBLN2, CNBP, DZIP1, FMOD, ST3GAL6, COL6A3, LTBP1, CD44, MFSD6, CTSK, GSN, SPON1, COL16A1, FBLN1, LOXL2, SMURF2, TIMP3, SRPX, COL6A1, SCN7A, PDGFRB, FAT1, LARP6, NAAA, LTBP2, ATXN7L1, LGALS3, GM2A, MTCL1, PPIC, GOLM1, CDKN1C, ANTXR1, COL4A2, DPYSL3, ARID5B, ADGRA3, PTGIS, FZD1, COL15A1, RARRES1, MGP, AEBP1, MYOF, ACTA2, LAMA2, COL1A1, MYO5A, CXCL1, PLA2G4A, ABCC9, DTNA, ALDH2, THBS1, CH25H, CCNG2, SSPN

Column: pone.0233702.s003.xlsx-Overlapped_genes_in_HBV-symbols; pone.0233702.s003.xlsx-Overlapped_genes_in_HCV-symbols; pone.0233702.s003.xlsx-Overlapped_genes_in_NAFLD-symbols
Caption: downregulated genes overlapping between HBV-, HCV-, and NAFLD-associated fibrotic liver tissues (Fig 5A and **S3 File**)  Overlapping gene expression changes between HBV-, HCV-, and NAFLD-associated liver fibrosis.(XLSX)  Click here for additional data file
Genes (675): DCAF11, SYNCRIP, PCOLCE2, RACGAP1, SOX4, HPN, MAT1A, RORC, SIGIRR, LCAT, TUSC3, ADGRA2, JCAD, WLS, RXRA, PXDN, KCNN2, SH3BGRL, LAMC1, TPM1, ZNF83, KCNJ16, SPTBN1, EPB41L4A, PALLD, ARL6IP5, MT1X, CD59, TMSB10, APOL3, PHIP, IER5, CXCL1, TCF4, ANOS1, SAMD4A, MOGAT2, BCHE, ARMCX2, TCEAL9, EZR, GLIPR1, ASPN, TIMP1, JUN, TLR3, MFSD6, ZNF468, EBP, CDC14B, TGFB1I1, MMP7, ARL4C, VCL, HMGN4, NAV3, GLT8D2, GABRB3, VCAN, PARP16, NR1H3, PTGDS, PCSK5, SMAD2, NXPE3, MYH10, ID4, UBE2D4, STX6, LGALS3, EPHA3, CEP68, CCL21, SPTLC1, ENTPD1, SIRT5, CPE, RAB11FIP1, MYOF, ARMCX6, CDHR5, ZFPM2, PIGV, SMURF2, ASAP1, RBMS3, ANK3, LAMP2, ACADSB, SEPTIN2, FXN, SERPINE2, DSG2, C11orf71, TIMP3, SRPX, DKK3, ROCK1, EIF4G2, ADAMTS2, TFPI, RBM12, PNMA1, PBX1, EFEMP1, CAP2, DACT1, IL17RC, BICC1, FAM149A, SPON1, PVALB, ADCY7, CDKN1C, MSRB1, SFXN3, TMPRSS3, FRZB, FBLN2, PIK3CG, GATA6, ZNF107, HYAL2, ZC2HC1A, HK1, DPT, ASB13, MAPK8, ZNF43, DCLRE1C, PGM1, TNFRSF21, SLC26A2, MTCL1, CLDN10, FBLN1, GSTP1, LUM, OVGP1, SLC25A36, RAB8B, PAN2, CCN2, COL4A4, APOF, HSPB8, TWSG1, LHFPL6, CNBP, XYLB, BCKDHA, CTSS, RASL11B, CXCL12, ALDH1L1, ABCG2, ALDH6A1, LRRC17, INPP4A, LARP6, TBX3, WWC3, MEAF6, COL16A1, GPRC5B, CRYAB, COL14A1, TESC, HOMER1, GULP1, SLC47A1, MID1, SCPEP1, SOX9, VDR, CD69, SERPINH1, MACROH2A2, CNOT6, ENAH, FBLN5, HGF, CRIM1, CDKN2C, KCTD12, PSIP1, ATXN7L1, ACADS, SLC12A2, COL5A2, DYRK2, CCND1, SLIT2, TNFRSF12A, MEX3C, RARRES1, LDHB, COBLL1, OSBPL10, STX3, DEXI, HPR, PTPN13, LTBP1, ADO, BUB3, GPX7, LDOC1, MAOA, CD200, TBC1D9, MPZL2, AKAP1, ACTB, AMIGO2, ENDOD1, ANK2, PDE4A, ANGPT1, CKAP2, LIPC, LBH, NPM1, COL3A1, SARDH, ZNF267, ST14, CDH6, CHST4, KHK, SPATS2, QPRT, LPAR1, COL1A2, AAK1, CLEC11A, CHSY1, MME, YWHAZ, MTHFD2, CCL20, DPYSL3, TMEM185B, SKP1, GPC4, PARP8, BEX1, VPS13C, MCM6, TPGS2, PTMA, TMEM184B, SMCHD1, ERICH1, NPR3, EHD4, DCAF6, CRISPLD2, SEPTIN8, SESN1, ITIH5, ADGRA3, HS3ST1, MT1H, CRIP2, SPIN1, ADAMTS1, RNF19A, TMEM204, SINHCAF, COL4A2, ABCC4, LOXL1, PDZRN4, MAP3K1, KLF5, LEPROT, BMP1, ASAH1, RHEB, ANGPTL2, AAMP, F3, MARCKS, CCND2, GASK1B, VWF, SPRY1, CXCL6, MYLIP, PPIC, STK39, SEPTIN6, STON1, GUCY1B1, GPER1, UBE2A, GCAT, IL32, PRNP, ASMTL, MTMR4, JAM3, SLC13A3, IFI16, DIMT1, THY1, ZNF532, CRAT, ARSJ, VAV3, RNASE1, PRPSAP1, SMARCE1, HEG1, GCHFR, UGCG, PEA15, RALGDS, PLXNC1, MAP2, ACACB, MRC2, GEM, NEDD9, NCK2, COL6A1, GNA13, TASOR, APOLD1, PLXDC2, FMO2, AKR1B10, MTARC2, SUB1, PCYT2, RPS27L, SLC25A24, ADAMTSL2, FSTL1, NEDD4L, CCN1, CYP2E1, CRIP1, NDN, CAV2, KCNJ15, MYO5A, SIRT3, AOX1, GPC3, EDNRA, SLC39A6, ATP1B3, ANXA3, S100A13, ACAT1, TGFBI, BCKDHB, LIMA1, PBLD, TNFAIP3, ITGBL1, DUSP10, ZNF430, GAMT, ITGA9, MMP2, LTBP2, PTPRN2, COL1A1, PDZRN3, FZD7, FAR2, S100A6, SEPTIN11, TM4SF1, CYTH3, MT1HL1, THOP1, SLFN12, TAGLN, HNRNPC, SPP1, SPSB3, SERPINB9, TAX1BP1, PLA2G4A, TACSTD2, RCAN2, MOXD1, SLCO2A1, VOPP1, TUBB6, ARPC2, FZD6, AQP1, PEX16, GLS, S100A14, HSPA2, NIBAN1, C7, SPINT2, CLEC4M, LAMA2, PLP2, IFNGR1, STK16, CDH11, CASP8, SCRN1, TGFB2, NFATC1, PDGFRB, FAM169A, FILIP1L, ITIH1, FXYD2, ELK3, PDGFD, FBN1, OSMR, PDGFA, EPCAM, LOXL2, MAP2K1, PDE1A, HEPH, CASP1, GALNT7, MYL12B, ITM2A, GRTP1, FHL2, NIN, RAPGEF6, ABI1, DOLPP1, OGFOD2, CBS, GSN, SPARC, CYTH2, ADH1B, CTBP2, COL6A3, AKT2, SEL1L3, SVEP1, CYP2C19, TMEM165, NAP1L1, ST3GAL6, EFEMP2, CSNK1A1, ROBO1, RHBDF1, COL5A1, S100A4, LMCD1, KCNS3, EMP1, SEPTIN7, CD47, ZBTB38, SLC25A37, PAIP2B, PMEPA1, AFAP1, ACTA2, GJA1, GATD3, PTGIS, SAMD9, CYBRD1, MITF, VWA5A, IVD, EFHD1, SNAPC5, IGFBP6, ANXA1, DZIP1, ITGB5, THBS1, MT1G, FAHD2A, SLC16A10, BACE2, FERMT1, CAPN5, STC1, ABCC9, ALDH2, WIPF1, NSMAF, CYP1A2, CPPED1, TYMS, FAIM, MLH3, THSD7A, SH3YL1, AMPD3, MAP1B, MT1E, RGCC, ANTXR1, CD24, KRT7, EMCN, NCBP2, CXCL10, ZBED5, CAPN2, RAP2B, CCNG2, OLFML3, PITPNM3, PECAM1, ANXA4, FGFR2, MACROH2A1, DTNA, SFRP5, ABCC1, PPP1CB, TPM2, SMS, OARD1, DDR2, ENPP2, HAO2, ITGB1, CFHR5, CAV1, PRSS23, ARMCX1, POLD2, ARHGEF3, PTPN2, SDC2, SGF29, CCS, ARID5B, CFTR, GM2A, HDGFL3, PLAT, MT1M, JAG1, LXN, TUBA1A, DNAJC12, SACS, DNMT3L, CCDC102B, PLAGL1, IGFALS, FUT8, CARHSP1, PROM1, ADD3, MT2A, VEGFC, CYB5A, MAGED2, PMP22, SMARCA5, GPD1, BIRC3, GOLM1, VGLL3, CES3, ADCY1, RTN1, MT1F, ADRA2A, INPP4B, THBD, COL15A1, MGP, STMN2, CRYBG3, ADAM10, AEBP1, RB1, OMD, RGS4, HDAC3, NTS, KIF5B, CCR2, PRR15L, FAT1, NDC80, DEFB1, IGFBP7, PDP1, BMPR1A, GALK1, SWAP70, FGF13, ADGRG1, MTMR2, CH25H, CD93, CXCR4, JAM2, CCL2, RAI2, PLAAT3, TMEM50A, THNSL1, LYZ, TLE2, FAXDC2, ABAT, ETV7, MDM2, PDZK1IP1, MXRA8, STK17B, SLC38A1, PPP1R1A, LAMB1, STAT1, COL4A1, FLNA, LRRC1, NR2F2, CAVIN1, CDC42EP3, ADK, BCL2, IFT57, GUCY1A1, FZD1, ITM2B, CELF2, SCN7A, MAP9, GPD1L, GRK5, ITGA6, PODXL, AQP3, CD44, PAM, FPGS, TFR2, NAAA, FMOD, CTSK, CCL19, ITGAV, OGFRL1, PRKG1, SSPN, PDE4D, SEMA3C, ORC6, PTN, RUSF1, ANXA2, MAN2C1, TES, ANXA5, DCN, LOX, THBS2, ZEB2, SLCO3A1, PDGFRA
